Source: Rummagene, which extracts columns of genes from supplementary tables. Genes are given as human symbols even where the study used another organism, and not in the table's order.

Genes (14): TJP1, GAPDH, IL6, TLR4, IL17A, IL10, CCL2, MYD88, ARG1, IL22, CCL4, HMOX1, NQO1, IL4
Column: mmc1.docx-2-Gene

Paper: PMC11930585
